Paper: PMC3445516
Gene lists read by software from the paper's tables and supplementary files (Rummagene). Names were converted to human gene symbols, whatever the organism studied; row order is not kept.

Column: pone.0044653.s004.xls-Compound_122-Ambit_Gene_Symbol; pone.0044653.s004.xls-Compound_140-Ambit_Gene_Symbol
Caption: Kinase profiling of compound 122 and 140. Kinomescan of compound 122 and 140 was conducted on 353 protein kinases at 10 µM.(XLS)  Click here for additional data file
Genes (286): CLK4, MARK4, NLK, PAK1, IKBKB, ROCK2, ACVR2A, STK26, CAMK1G, PIM3, FGFR3, NEK9, DDR1, PRKCD, EIF2AK2, TIE1, STK10, TNIK, EPHA1, MAP2K6, PKMYT1, CHEK2, TTK, RAF1, MYLK2, MAPKAPK5, MARK2, WEE2, MAP3K9, PRKCQ, MAP3K20, EPHB1, CSNK2A2, PIK3CA, ZAP70, CDK7, TGFBR2, ABL2, MET, AURKC, CAMK4, PIK3CB, CAMK2A, PRKD1, CLK2, CDKL2, PRKG1, BMP2K, PRKD3, FYN, MAPK3, MAP4K2, MAP2K3, AURKB, SYK, NUAK2, ACVRL1, NEK2, AKT2, CSNK1G2, CDK3, ULK1, NEK5, CLK3, TEC, CAMK2D, PIP4K2B, CDK16, AAK1, FER, CDK11B, MERTK, MAP3K5, PKN2, CAMK2G, PLK4, AXL, BRAF, CHEK1, STK11, FGFR2, CSNK1D, RIOK2, RIOK3, MAP3K4, LYN, MST1, EPHA3, NTRK3, CLK1, FGFR4, COQ8B, DYRK1B, FGFR1, PAK6, MARK3, PRKCH, TYRO3, ALK, CAMKK1, FGR, STK16, EPHB4, PTK6, CDC42BPG, STK33, CDK14, TLK1, RIPK2, PHKG2, TSSK1B, PKN1, PTK2B, STK36, MAP4K5, BRSK2, CDK17, MYLK, PAK2, RIPK4, PDGFRA, TAOK3, PIM2, NUAK1, TLK2, LATS2, COQ8A, TAOK1, MUSK, MAP4K3, GAK, MYLK4, CHUK, EPHA4, EPHA2, CAMK1, SRPK2, BMPR2, CDK5, CDC42BPB, MAP3K11, PRKD2, SRPK3, PIK3CG, TESK1, CSNK1E, BMPR1A, AURKA, RIPK1, ERBB4, CSNK1G1, EPHA8, PIK3CD, RET, CAMK1D, MINK1, PRKG2, FLT4, ROS1, EPHB3, BTK, PTK2, MAP4K1, DMPK, CDK8, HCK, NEK7, CDK18, ITK, PIM1, IKBKE, EPHA6, LCK, MKNK1, FLT1, CSNK1G3, MAP2K2, MKNK2, LATS1, STK24, SRMS, CDK2, DAPK3, CIT, ULK3, BRSK1, TNK2, DCLK1, KIT, NEK6, STK25, MYO3B, CAMK2B, INSR, MAPK8, CSNK2A1, ACVR1B, STK17A, MAPK7, CSK, PLK1, DDR2, GSK3B, MAPK10, STK35, IRAK3, PAK3, TNK1, BLK, MAPK1, STK3, STK32B, TGFBR1, NTRK2, AKT3, PRKX, HIPK1, MYO3A, MAPK9, MAP3K3, EPHA5, SRC, ANKK1, WEE1, PRKCE, DAPK2, EPHB2, ABL1, FES, SLK, CSNK1A1L, ACVR1, PIP5K1A, NTRK1, MAP4K4, GSK3A, ACVR2B, PLK3, TNNI3K, TEK, AKT1, MAPK15, EPHA7, DAPK1, STK17B, PDGFRB, MELK, PDPK1, NEK1, STK32C, PAK4, MAPKAPK2, MARK1, CDK9, RIOK1, KDR, EGFR, TXK, INSRR, ULK2, LIMK1, FRK, PAK5, ERBB2, IGF1R, MAP3K10, CAMKK2, STK38L, PHKG1, MST1R, LIMK2, BMPR1B, CDK11A, PIK3C2B, SRPK1, BMX, DCLK3, MAP2K4, LTK, SIK2, FLT3, MAP2K1, CDK15, CSF1R, CDC42BPA, DCLK2
